Source: Rummagene, which extracts columns of genes from supplementary tables. Genes are given as human symbols even where the study used another organism, and not in the table's order.

Genes (13): MET, FLT3, SRC, CAMK1, PTK2, MAPK3, ABL1, ACVR2A, ERBB2, FLT1, BRAF, MAPK8, EGFR
Column: IENZ_38_2220570.pdf-1-Unnamed_1

Paper: PMC10286681
